Source: Rummagene, which extracts columns of genes from supplementary tables. Genes are given as human symbols even where the study used another organism, and not in the table's order.

Genes (14): ALG5 APOL1 FOXD2 HAVCR1 KCNJ1 MYH9 NPHP1 PAX8 PKD2L1 SLC25A48 SLC4A1 SLC5A2 UMOD WNK1
Column: v1.xml-Table_2-Protein

Paper: PMC13619344
